Gene lists read by software from the paper's tables and supplementary files (Rummagene). Names were converted to human gene symbols, whatever the organism studied; row order is not kept.

Genes (29): ACVR1B, ANTXR2, APC, ARMH2, B2M, BRAF, CACNA1H, CASP8, CDC27, DCHS1, EPRS1, FBXW7, GOLGA8R, INTS1, KALRN, KRAS, KRTAP4-9, LDLRAP1, METTL8, MSH2, MYORG, NOTCH1, PIK3CA, PLXNA1, PLXNB2, PTPRS, RYR1, SALL3, ZFP36L2
Column: mmc2.xlsx-Feuil1-Gene_Name
Caption: Supplementary Table 2

Genes (139): ABCB6, ACVR1B, ADARB2, ALDH1A3, ANKLE1, ANTXR2, APC, ARHGAP39, ARMH2, ATP11B, ATP2C1, B2M, BMPR2, BRAF, C5AR1, CACNA1D, CACNA1H, CASP8, CBX5, CCNB2, CDC27, CELSR1, COCH, CPEB2, CSPG4, DCAF11, DCHS1, DDHD1, DENND11, DNAH1, DNHD1, DSCAM, DSCAML1, EBF1, EPPK1, EPRS1, ERP44, ESF1, FAM47C, FAT3, FAT4, FBN2, FBN3, FBXW7, FLG, FLVCR1, FTSJ1, FZD10, GAMT, GCC2, GLG1, GLI2, GOLGA8R, HDLBP, HECTD4, HECW2, HLA-DRB5, IARS1, INTS1, KALRN, KIF24, KLHL34, KMT2B, KMT2D, KRAS, KRTAP4-9, LCP2, LDLRAP1, LINGO3, MACF1, MANBA, MCOLN2, METTL8, MSH2, MYH10, MYO5A, MYO7B, MYO9B, MYORG, NBAS, NLRC5, NOTCH1, OBSCN, OSBPL7, PCDH17, PGM1, PIEZO1, PIK3CA, PLPBP, PLPPR3, PLXNA1, PLXNB2, POLR1B, PRKRA, PTPRA, PTPRS, PXDNL, RBMX, RHOF, RNF111, RNF145, RNF43, RP1L1, RPL11, RYR1, RYR3, SALL3, SEC63, SEMA6C, SHMT2, SKA3, SLC4A3, SLITRK5, SOX1, SPEG, SPTA1, SRRM2, SUPT5H, SYTL1, TCF25, TGFBR2, TGIF1, THSD7B, TM9SF1, TNC, TP53, TPCN1, TTN, TUBA3D, UBE2E1, USP13, VMA22, ZFP36L2, ZNF184, ZNF497, ZNF536, ZNF780B, ZNF835, ZNF837
Column: mmc1.xlsx-NR_outliers-Gene_Symbol
Caption: Supplementary Table 1

Genes (1326): AAK1, AAMP, ABCC10, ABCC4, ABCD3, ABHD2, ABI2, ABI3BP, ABLIM2, ABRAXAS2, ACBD3, ACBD7, ACTMAP, ACTN2, ACTR8, ACVR2A, ACVRL1, ADAM17, ADAM23, ADAMDEC1, ADAMTS5, ADAMTS8, ADAMTSL4, ADCYAP1R1, ADD1, ADD3, ADGRD1, ADGRL3, ADIPOR1, ADNP, ADRA1A, AEN, AFF1, AFTPH, AGMAT, AHCTF1, AKAP7, AKAP9, AKR1C2, AKT2, AKTIP, ALDOB, ALG14, ALG9, ALKBH5, ALX4, AMD1, AMER1, ANAPC16, ANK2, ANKDD1A, ANKH, ANKRD17, ANKS1B, ANXA11, AP4S1, APBB2, APC, APEX1, APH1B, APOL2, AQP3, AR, ARAF, AREL1, ARFGAP2, ARFGEF2, ARHGAP24, ARHGAP5, ARHGEF12, ARHGEF2, ARID1A, ARID3B, ARL11, ARL15, ARL4C, ARL5A, ARSJ, ASAH1, ASB7, ASH2L, ATAD2B, ATAT1, ATF6, ATF7IP2, ATG2A, ATOH1, ATP1B3, ATP2B1, ATP2B4, ATP4B, ATP7A, ATP8B2, ATPSCKMT, ATRN, ATXN1, BAG4, BAG5, BAX, BAZ2A, BBX, BCAP29, BCAS1, BCAT1, BCL11A, BCL11B, BCL2L11, BCL9, BCORL1, BDH1, BEX3, BIRC6, BMPR2, BNC2, BNIP3L, BPIFB4, BPNT2, BRSK1, BTBD7, BTG1, BTG3, BTNL9, BUB3, BZW2, C14orf119, C18orf54, C1GALT1, C21orf58, C22orf31, C2CD2, C2CD5, C3orf38, C3orf62, C5AR2, C5orf22, C5orf24, C6orf89, C8orf48, CAAP1, CABP4, CACNA1C, CACNB4, CACNG8, CALU, CAMK1D, CAMTA2, CAND1, CAPS2, CAPZA2, CARD11, CARF, CASP2, CASP8, CASP9, CASQ2, CBX3, CBX5, CBX6, CCDC126, CCDC34, CCDC50, CCDC8, CCDC85A, CCDC9B, CCL11, CCL28, CCND2, CCNI, CCNT1, CCR1, CCSAP, CD59, CDC20B, CDC25A, CDC27, CDC42EP3, CDC5L, CDH26, CDHR3, CDK17, CDK18, CDKN1B, CDON, CDS2, CDV3, CELF2, CELSR1, CEMIP2, CEP162, CEP19, CEP44, CEP97, CFAP44, CFAP61, CHD2, CHD4, CHD7, CHM, CHMP1A, CHRNA10, CHST15, CKAP2, CLCA1, CLCC1, CLDN18, CLEC4D, CLIC4, CLN8, CLVS1, CNOT6, CNOT6L, CNPY1, CNTRL, COBLL1, COIL, COL16A1, COL4A4, COL6A3, COL7A1, COLGALT2, COQ2, CORO2A, COX15, COX18, CPM, CR2, CREB1, CREB3L2, CREBRF, CRIM1, CRTAP, CRX, CSMD1, CSNK1G1, CSNK2A1, CSPG5, CSRNP3, CST4, CTCF, CTNNA2, CUL2, CUL4B, CUL5, CUX1, CWF19L2, CX3CR1, CXADR, CXCR4, CYREN, CYTH2, DAAM1, DAP3, DAZAP1, DBF4, DCAF4L2, DCAF8L1, DCC, DCPH1, DDO, DDX18, DDX27, DDX51, DDX60L, DEFB132, DENND6A, DENR, DHDH, DHX33, DIAPH1, DIAPH2, DIAPH3, DICER1, DIPK1A, DIPK2A, DLC1, DLG1, DLG3, DMAC1, DMTN, DNAJB4, DNAJB5, DNAJC10, DNAJC13, DNAJC21, DNAJC6, DNAL1, DNM3, DOCK4, DPPA4, DR1, DTL, DTNA, DUSP10, DUSP19, DYNC1LI2, EBF1, EBF2, EEF1AKMT3, EGFR, EGLN1, EGR1, EIF2AK1, EIF2S2, EIF2S3, EIF3I, EIF3J, EIF4E3, EIF5, EIF5A2, ELAVL2, ELF3, ELK4, ELOA, ELOVL4, ELOVL5, EMB, EMC8, EMP2, ENDOD1, ENPEP, ENPP1, ENTPD2, EPAS1, EPB41L1, EPC1, EPHA2, EPHA5, EPHB1, EPPK1, EQTN, ERAP2, ERMP1, ESRP1, ETV1, EXOC5, EXOC8, EXOG, EYA3, EYS, EZH2, F3, FABP7, FAHD2A, FAHD2B, FAM120A, FAM161B, FAM193A, FAM81A, FAM91A1, FAT1, FAT2, FAXDC2, FBLIM1, FBN2, FBRSL1, FBXL20, FBXO11, FBXO21, FBXO9, FBXW8, FCER2, FCGR2A, FCRL2, FDXACB1, FGF12, FGF4, FGF9, FHOD3, FIGN, FJX1, FKBP5, FKTN, FLRT2, FMN2, FMO2, FNDC3B, FNIP1, FOXA2, FOXI1, FOXL2, FOXN2, FOXP1, FOXP2, FOXRED2, FPR3, FSIP2, FUBP3, FUNDC2, FUT1, FUT2, FXR1, FZD10, FZD2, FZD7, G2E3, G3BP1, G3BP2, GABRB2, GABRG1, GALNT1, GALNT14, GALNT2, GALNT3, GART, GATA3, GATAD2A, GATD3, GBP1, GCFC2, GCSAML, GDAP2, GDF7, GDNF, GET1, GFPT1, GGCX, GINS4, GJC1, GLB1L, GLI1, GLI3, GLO1, GLYR1, GMEB1, GNB4, GNG12, GOLM2, GPBP1L1, GPC2, GPLD1, GPR132, GPR161, GPR26, GREB1, GRHL2, GRIA2, GRIA4, GRIN2A, GSK3B, GTF2A1, GTF2A2, GTPBP3, GTPBP8, GUF1, GXYLT1, H2AJ, H3-3B, HAS3, HDAC4, HERC5, HERPUD1, HIF1A, HIF1AN, HIPK2, HIVEP3, HJURP, HMCN1, HMGB1, HMGB3, HMGCLL1, HMGXB4, HNF4G, HOXB3, HOXB7, HOXC10, HOXD9, HP1BP3, HPS1, HS2ST1, HS3ST3A1, HS3ST5, HSD3B7, HSDL1, HSPA2, HYCC2, IDS, IFT38, IFT57, IGDCC4, IGF1, IGF1R, IGF2BP1, IGF2BP2, IGF2BP3, IGF2R, IL18BP, IL1R1, IL1RN, IL31RA, IL6ST, ILRUN, ING1, ING5, INHBA, INO80D, INPP5B, IPO5, IQCE, IRF6, ITGA2, ITGAX, ITIH5, IVD, JADE1, JAKMIP1, JCAD, JMJD6, KATNAL1, KAZN, KCNA4, KCNA6, KCNMA1, KDELR2, KDM1B, KDM5A, KDM5B, KIAA0825, KIAA0930, KIAA1549, KIAA1549L, KIF1A, KIF1C, KIF3A, KIF3C, KLF3, KLF6, KLF7, KLHL15, KLHL24, KLHL28, KLHL4, KLHL8, KMT2B, KMT2C, KNDC1, KNOP1, KPNA1, KPNA6, KRAS, KRT23, LAMTOR3, LANCL1, LARP4, LARP4B, LARS1, LAX1, LBH, LBR, LCE1E, LCLAT1, LCOR, LCORL, LDAF1, LDLRAD3, LHFPL6, LHX6, LILRB2, LIMD1, LIN28B, LIN7C, LIN9, LMO4, LOXL3, LPAR4, LPP, LRAT, LRCH2, LRP8, LRRC14, LRRC2, LRRC4C, LRRC57, LRRC58, LRRFIP1, LRRN4CL, LRTM3, LSAMP, LUZP1, LYN, LYRM2, LYRM4, LYRM7, MACF1, MACIR, MAF, MAFB, MAGEL2, MAK, MAP1S, MAP3K2, MAP3K7, MAP4, MAP4K4, MAP7, MAPRE1, MAPRE3, MARCHF1, MARCKSL1, MARVELD2, MAT2A, MBD6, MBP, MDGA2, MDM4, ME1, MECOM, MED12L, MED13L, MED18, MED25, MEF2C, MEF2D, MEGF8, MEIS2, METTL15, METTL2A, METTL2B, MFHAS1, MFN2, MGAT5, MIDEAS, MINAR1, MIS18A, MKLN1, MKRN3, MLEC, MMAA, MMGT1, MOB3B, MOSPD1, MPHOSPH8, MR1, MRGBP, MRI1, MRO, MRPL19, MRPL2, MRPS10, MRPS21, MRS2, MSANTD2, MSH3, MSH6, MST1, MTAP, MTDH, MTFMT, MTHFR, MTMR12, MTSS2, MVK, MXD1, MXI1, MXRA8, MYB, MYBL1, MYC, MYEF2, MYO1A, MYORG, MYT1L, N4BP2, NAALAD2, NAGA, NAV1, NAV2, NBEAL1, NBN, NBPF1, NCAM1, NCAPD2, NCOA2, NCOA7, NCOR2, NDUFS1, NEBL, NECAB1, NECTIN1, NEDD1, NEGR1, NEK2, NEK3, NELFE, NF1, NFASC, NFATC2IP, NFATC3, NFE2L2, NFIA, NFIB, NFRKB, NHLH1, NHLRC1, NHS, NIBAN1, NICN1, NIN, NIPA2, NIPBL, NKAIN2, NKX2-2, NKX2-3, NLN, NMNAT1, NNT, NOL10, NOL4, NOL6, NOL9, NOS1AP, NOS3, NPAS3, NR3C1, NRG2, NRIP3, NRK, NRXN1, NSD3, NTM, NTRK2, NWD1, NYNRIN, OCA2, OIT3, OLFM3, OLFML1, ONECUT2, OPLAH, OR11G2, OR4C3, OR6C75, OR8B3, OSBPL1A, OSR1, OSTF1, OSTM1, OTOR, OTUB1, OTUD4, OXCT1, OXSR1, P2RY10, PALLD, PANK1, PANX2, PAPOLA, PAPPA, PAPPA2, PARD3B, PARP11, PATE2, PAX2, PAX3, PAX6, PBX1, PBX2, PBXIP1, PCBP3, PCDH19, PCDH20, PCDH9, PCDHB6, PCDHB7, PCGF3, PCMTD1, PDCL, PDE12, PDE6A, PDGFA, PDGFD, PDLIM5, PDPN, PDSS2, PDZD2, PEX12, PEX26, PEX5L, PFN2, PHF13, PHF2, PHOX2B, PHTF2, PI15, PID1, PIGM, PIGO, PIK3CD, PIP4K2A, PITPNC1, PKIA, PKN2, PKP4, PLAGL2, PLCXD3, PLEK, PLEKHA6, PLEKHG7, PLEKHH3, PLOD2, PLPP5, PLRG1, PLSCR4, PMVK, POLR1A, POLR1F, POLR2D, POU2F1, POU2F2, POU2F3, POU6F1, PPARA, PPM1D, PPM1F, PPP1R13B, PPP1R13L, PPP2R5C, PREP, PRICKLE1, PRKACB, PRKCE, PRLR, PRMT2IP, PRPF39, PRR14L, PRR18, PRR23A, PRRC2C, PRRT3, PRRX1, PSMF1, PTCD3, PTCHD3, PTEN, PTER, PTGDR, PTGR2, PTGS2, PTH1R, PTK7, PTPN3, PTPRF, PTPRK, PTPRT, PUM2, PUS7, PXDN, QKI, QNG1, QRSL1, QSER1, R3HDM1, RAB11FIP2, RAB14, RAB18, RAB21, RAB22A, RAB37, RAB39B, RAB3IP, RAB6D, RAB7A, RAB8B, RAB9B, RABL2A, RAD1, RAD23B, RAD51AP1, RALGAPA2, RAP2B, RAPGEF2, RAPH1, RASEF, RASL10B, RASSF2, RASSF9, RBFOX2, RBFOX3, RBM3, RBM43, RBM47, RBMS3, RC3H1, RCL1, RDX, REM1, REP15, RERE, RFC3, RFLNB, RFT1, RFX3, RFX5, RFX7, RGL1, RGS18, RGS9BP, RHOJ, RICTOR, RIF1, RIMBP2, RIMS1, RIMS2, RIPOR2, RIPOR3, RNASEH2B, RNF128, RNF13, RNF141, RNF144B, RNF145, RNF149, RNF2, RNF43, ROCK2, RORA, RPL13, RPL22, RPL23, RPN1, RPRD1A, RPS28, RPS6KA2, RRM2B, RRP1B, RRS1, RSBN1, RSL1D1, RSPO2, RTKN2, RTN4IP1, RUNDC3B, RUNX2, RUNX3, RXFP2, RYBP, S1PR2, SAMD5, SAR1B, SASH1, SASS6, SATB1, SATB2, SAV1, SBSPON, SCAF4, SCAMP2, SCN11A, SCN2A, SCN2B, SCN8A, SCO1, SCRT2, SCUBE2, SDCBP, SEC24A, SEC31A, SEL1L3, SEMA4C, SEMA4D, SEMA6A, SEMA6D, SENP5, SERP1, SERPINH1, SERTAD2, SESN3, SETBP1, SETD1B, SFRP1, SH3BGRL2, SH3BP2, SH3KBP1, SHC1, SHC4, SHOC2, SIGLEC10, SIN3A, SIRPA, SLAIN2, SLC11A2, SLC12A7, SLC15A5, SLC16A12, SLC16A2, SLC1A1, SLC22A23, SLC22A6, SLC25A32, SLC25A36, SLC25A42, SLC26A7, SLC2A12, SLC2A3, SLC35D1, SLC35E2B, SLC39A10, SLC3A2, SLC48A1, SLC4A1, SLC51B, SLC60A2, SLC68A1, SLC6A4, SLC71A1, SLC71A2, SLC7A1, SLITRK6, SLMAP, SMAD2, SMAD4, SMPDL3A, SMS, SMTNL2, SMU1, SNAPC1, SNAPIN, SNRNP27, SNTB2, SNW1, SNX22, SNX30, SNX6, SOCS3, SORL1, SORT1, SOS2, SOWAHA, SOX4, SOX5, SOX9, SP4, SP8, SPATA18, SPATA31G1, SPC25, SPECC1, SPIN1, SPIN4, SPN, SPOP, SPOPL, SPTA1, SRC, SREK1IP1, SRFBP1, SRGN, SRPRA, SRRM4, SRRT, SSPN, SSR1, ST7L, ST8SIA1, STAC2, STAM, STAMBP, STAMBPL1, STAT5B, STAU2, STC2, STK35, STRN, STX1B, STXBP4, STYX, SUB1, SUCLG1, SUCO, SUDS3, SULF1, SULF2, SUSD5, SVBP, SYCP1, SYDE2, SYK, SYNE1, SYT4, SYT7, TACC1, TACC2, TADA3, TAF4, TAFA1, TAL1, TARS1, TBC1D30, TBX21, TBX5, TCERG1, TCF25, TCF4, TEAD2, TECPR1, TENM1, TENM3, TENM4, TENT2, TENT5C, TERF2, TES, TET1, TET2, TFAP2B, TFCP2L1, TGFB2, TGFBR1, TGFBR2, THAP1, THAP12, THAP2, THAP5, THSD4, THSD7A, TIAL1, TIGD7, TIPRL, TLE4, TLK1, TLL1, TM4SF18, TM9SF3, TMC1, TMEM106B, TMEM119, TMEM132C, TMEM132D, TMEM229A, TMEM38B, TMEM60, TMEM9B, TMOD3, TMPRSS11A, TMPRSS13, TMSB10, TMTC1, TMX1, TNFRSF1B, TNFSF11, TNFSF14, TNKS, TNRC6B, TOMM20, TP53RK, TPBG, TPM3, TPMT, TPTE, TRAF6, TRAK1, TRAM1, TRAM1L1, TRAM2, TRAPPC10, TRAPPC3L, TRHDE, TRIB2, TRIM21, TRIM22, TRIM23, TRIM44, TRIM51, TRIM66, TRIM71, TRIP11, TRMT10A, TRMT10B, TRMT1L, TRMT9B, TRPV3, TRUB1, TSPAN5, TSPYL1, TTC14, TTI1, TTK, TTPAL, TUBB, TUFT1, TULP4, TVP23A, TXNDC12, TXNDC15, TXNL4B, U2SURP, UBAP2L, UBE2B, UBE2D2, UBE2D3, UBE2G2, UBE2K, UBE2R2, UBE2W, UBE3A, UBFD1, UBIAD1, UBQLN2, UBR5, UBTD2, UFD1, UFL1, UGGT1, UNC13A, UNC5B, UNC5D, UPF2, UPF3A, USF3, USP13, USP2, USP22, USP28, USP31, USP4, USP40, USP47, USP6NL, USP9Y, UTP11, UTP23, VAMP4, VANGL1, VANGL2, VAPB, VASH2, VCF2, VCPKMT, VGLL3, VHL, VIPR2, VPS18, VPS26A, VPS33A, VPS4B, VRTN, WAC, WASF1, WDR20, WDR31, WDR55, WDR87, WDR90, WDSUB1, WDTC1, WFIKKN2, WIPF1, WIPI2, WNK1, WNK4, WNT1, WNT16, WNT5A, WTAP, XKR6, XPA, XPNPEP3, XPO4, XRCC2, XYLT2, YAF2, YTHDC1, YTHDF1, ZBP1, ZBTB10, ZBTB18, ZBTB20, ZBTB24, ZBTB43, ZBTB44, ZBTB8A, ZC3H12C, ZC3HAV1, ZCCHC24, ZDBF2, ZDHHC13, ZDHHC17, ZDHHC8, ZFAND3, ZFHX3, ZFHX4, ZFP36L1, ZFP36L2, ZFR, ZFX, ZG16, ZHX3, ZMAT3, ZNF107, ZNF148, ZNF221, ZNF24, ZNF280D, ZNF287, ZNF331, ZNF37A, ZNF395, ZNF416, ZNF440, ZNF445, ZNF480, ZNF483, ZNF518B, ZNF528, ZNF572, ZNF608, ZNF609, ZNF616, ZNF621, ZNF652, ZNF69, ZNF697, ZNF704, ZNF716, ZNF736, ZNF772, ZNF786, ZNF793, ZNF841, ZNF90, ZNF91, ZNRF3, ZRANB1, ZSCAN25, ZSWIM6, ZSWIM7, ZXDA
Column: mmc3.xlsx-R_Outliers-GENE
Caption: Supplementary Table 3

Paper: PMC6089198
